Paper: PMC7497797
Source: Rummagene, which extracts columns of genes from supplementary tables. Genes are given as human symbols even where the study used another organism, and not in the table's order.

Column: main.nxml--Cytokines_pg_mL
Caption: sensitivity kits. Patients's baseline features and cytokine levels are presented in Table 1 and **Table 2**  Cytokine profile of all COVID-19 patients at baseline and according to the outcomeIL-8IL-6TNFIL-10IL-22IFNγIL-4IL-5IL-1βIL-12p70IL-2IFNβ
Genes (7): IL10, IL2, IL22, IL4, IL5, IL6, TNF
